Gene lists read by software from the paper's tables and supplementary files (Rummagene). Names were converted to human gene symbols, whatever the organism studied; row order is not kept.

Genes (26): APEX1, BCL2, CAT, CYBA, EGFR, F3, FOXO1, GCLC, GPX3, HIF1A, HMOX1, IL1B, IL6, JUN, MAP3K5, MAPK1, MAPK8, MSRA, NFE2L2, NFKB1, NQO1, SERPINE1, SIRT1, SOD2, STAT1, TP53
Column: ijms-22-13147.nxml--ID
Caption: and are also involved in cytokine (IL1B, IL6) and kinase (MAP3K5, MAPK1, MAPK8) activity (**Table 2**)  List of under- and over-expressed genes following exposure to cigarette smoke in cumulus cells of smokers compared to controls, type(s) and cell locationAPEX1BCL2CATCYBAEGFRF3FOXO1GCLCGPX3HIF1AHMOX1IL1BIL6JUNMAP3K5MAPK1MAPK8MSRANFE2L2NFKB1NQO1SERPINE1SIRT1SOD2STAT1TP53

Paper: PMC8658611
